Paper: PMC6467344
Source: Rummagene, which extracts columns of genes from supplementary tables. Genes are given as human symbols even where the study used another organism, and not in the table's order.

Column: blctt-8-001.nxml--Kinase
Caption: cell growth factor receptor (KIT), rearranged during transfection (RET), fms-like tyrosine kinase 3 (FLT3) (**Table 1**)  Inhibition of kinases by different TKIs approved for the treatment of CML and/or ALLABL1T315IFGFRVEGFRPDGFRKITFLT3SRC
Genes (6): PDGFRB, ABL1, SRC, KIT, FLT3, KDR
